Source: Rummagene, which extracts columns of genes from supplementary tables. Genes are given as human symbols even where the study used another organism, and not in the table's order.

Genes (25): TCEAL1, STUB1, BCL2, NFKB1, GGA3, CKAP5, PDK4, CASP3, NUS1, PTEN, DAPK1, BAZ1B, PROSER1, USP47, SERPINB5, DICER1, ZNF480, RAI14, DERL1, WNT5A, SMN1, TGFBR3, ADNP, JMY, PDE4B
Column: 10875_2023_Article_1618.nxml--Target
Caption: We found a negative correlation between mir-**3**  Correlation of plasma protein levels with circulating miRNA dCq levelsNPX (Log2)IL-12BTNFRSF9TNFIL10CDCP1CD5CST5CXCL9IL18CCL25CSF-1IL6CCL3CD244IL-15RAIFN-gammaCXCL10CD6CD8ACASP-8CCL19CXCL6CD40CCL20LIF-RTNFBIL-18R1PD-L1CXCL11TNFSF14MMP-10AXIN1

Genes (29): CCL19, CCL20, CD274, TNFRSF9, TNF, AXIN1, IL18, IL10, CXCL11, CD8A, CD6, CXCL9, CD40, CXCL6, CXCL10, CCL3, LIFR, CD5, IL12B, IL6, MMP10, IFNG, CSF1, CD244, CDCP1, TNFSF14, LTA, CST5, CCL25
Column: 10875_2023_Article_1618.nxml--Assay

Genes (176): TREM2, SEC61A1, TCF7, MAP3K1, CYBB, CD70, TFRC, KIF5B, ATG7, AP2A2, CD44, WASF2, MAP2K1, H2BC1, NFE2L1, NFKB1, FKBP1B, RBCK1, CXCL9, FOXP1, BCL10, MOV10, BAX, ACTG1, DCTN5, PTPRJ, KMT2D, TNF, ATG5, BECN1, TOM1, AXL, CASP9, PTMS, IMPDH2, SLC2A3, NOD1, ERBB2, APEH, BIRC3, RTN4, VAV3, ULBP2, JARID2, STAT1, DNAJC5, DAPK1, BNIP3, MYC, JAG1, SIRT1, CD27, POLR3E, ATXN1L, IFNLR1, CASP8, NOTCH1, AP2M1, ZAP70, PDXK, VCL, HUWE1, MAPK3, CD24, PCBP2, WNT1, KIF2C, MYO1C, AP2A1, GPI, CAPN1, MKNK2, TP53, NDRG1, LTA, TNFRSF21, PPP3R1, S100P, LTBR, PUS7, TGFBR2, MAP3K7, H3-3A, AGO1, POFUT3, CACNB3, ITGA6, NLRC5, EPHA2, IGF1R, LEF1, SPTAN1, TRAF3, DSP, FOS, CASP3, HMGB1, BAK1, DEGS1, AKT1, HDAC1, EFNB1, ITGB3, CTNNB1, PUM2, BCL2L11, H2BC11, CASP1, POLL, NOTCH2, NAMPT, SERPINB1, APAF1, BCL2, TP73, KLC1, GYG1, TNFRSF10B, AP2B1, TMOD3, CNOT4, KIF4A, SAA1, KLF4, IL10, RRAS, XIAP, TRAF2, IMPDH1, DYRK3, SENP1, SRC, TNFRSF10A, PYGB, CCL22, MYB, CD40, ADGRG3, HOXB8, UBR4, ADARB1, NAIP, IFNB1, FASLG, PRKD1, KIT, GRB2, RIPK2, H2BC21, CDK6, H3C1, DDX21, IL6R, PLA2G2D, PIK3CG, TSPAN14, PLCG1, SURF4, CAPZB, DLL1, CD40LG, MAP3K14, L1CAM, CSF1R, TPD52, HSPA1A, H3C15, BAG6, HSPA1B, SNAP23, BIRC2, VAMP2, FLOT2, KIF2A, KIF11, H4C1
Column: 10875_2023_1618_MOESM3_ESM.xlsx-Table_S2-S5-Unnamed_0
Caption: 96 Inflammation v.3021, was used for the detection of 92 different inflammatory-associated proteins (Table **S2**)  Supplementary file3 (XLSX 23 KB)

Genes (77): IL13, IFNG, CCL3, CCL8, NRTN, IL2, CXCL9, CD274, SULT1A1, CXCL8, ADA, CCL25, IL2RB, CD5, TNF, IL10, IL17A, IL20RA, TGFA, IL10RB, CST5, ARTN, IL10RA, IL12B, LIFR, CDCP1, GDNF, VEGFA, KITLG, SIRT2, FGF19, CCL2, CCL4, STAMBP, TNFRSF11B, TNFSF11, CXCL10, TNFSF10, IL18, IL33, TNFSF14, LIF, TNFRSF9, CXCL1, CD6, CCL19, CXCL6, CD244, CD8A, CCL11, CCL28, IL7, TNFSF12, CCL7, CX3CL1, OSM, IL17C, AXIN1, HGF, CCL23, CD40, S100A12, NGF, IL4, NTF3, DNER, LTA, IL6, CSF1, CCL13, TSLP, IL5, MMP10, CXCL5, SLAMF1, CXCL11, CCL20
Column: 10875_2023_1618_MOESM3_ESM.xlsx-Table_S2-S5-Unnamed_1
Caption: 96 Inflammation v.3021, was used for the detection of 92 different inflammatory-associated proteins (Table **S2**)  Supplementary file3 (XLSX 23 KB)

Paper: PMC10739380
